Paper: PMC6007319
Source: Rummagene, which extracts columns of genes from supplementary tables. Genes are given as human symbols even where the study used another organism, and not in the table's order.

Column: evy112_vonholdt_gbe_supplemental_revised.docx-4-Annotated_gene_from_CamFam3_1
Caption: in the Materials and Methods section. Any additional genotype data are available in the **Supplementary Material**  Click here for additional data file
Genes (17): BAZ1B LAT2 LIMK1 EIF4H HIP1 DNAJC30 RCC1L NCF1 METTL27 RFC2 NSUN5 ABHD11 CLIP2 VPS37D MLXIPL RPL37 BCL7B

Column: evy112_vonholdt_gbe_supplemental_revised.docx-8-Gene; evy112_vonholdt_gbe_supplemental_revised.docx-9-Gene; evy112_vonholdt_gbe_supplemental_revised.docx-10-Gene
Caption: in the Materials and Methods section. Any additional genotype data are available in the **Supplementary Material**  Click here for additional data file
Genes (21): LAT2 GTF2IRD2 NSUN5 RCC1L RFC2 CLIP2 EIF4H BCL7B MLXIPL BAZ1B DNAJC30 ABHD11 GALNT17 VPS37D GTF2I HIP1 METTL27 LIMK1 RPL37 CBX3 NCF1
